Paper: PMC8078793
Source: Rummagene, which extracts columns of genes from supplementary tables. Genes are given as human symbols even where the study used another organism, and not in the table's order.

Column: ppat.1009117.s006.docx-0-Gene
Caption: **S1 Table**  Results of 182 differentially expressed genes after 4sU-RNA labeling, isolation of newly transcribed RNA and next generation sequencing of cDNA libraries.(DOCX)  Click here for additional data file
Genes (170): H1-4 PTPN6 GPS2 SSTR2 EID1 CAP1 ACTB ZFYVE9 CD79A CFL1 UBALD2 CD74 H2BC9 MAD2L1 COX7C COX6C ZDHHC14 H3C13 ATP5IF1 TPI1 TBCC PSME2 RPL36AL PATJ MT2A CCL3 SNRPF H2BC11 MYD88 ACTG1 IRF8 RPS20 COX17 TMEM163 HMGB2 IFIT5 SLC25A5 H4C6 CHI3L2 IFITM2 LSM6 H3C10 NLRP4 PSME1 IFI30 RPL35 FBXO5 SAT1 GAPDH BACH2 TMOD2 BCL11A ARPC5 LSM5 PFN1 MRPS18B TCEAL8 MARCKSL1 IFIT3 SUMO3 ING3 CCL4 TPM4 CALHM6 ANTXR2 N4BP2 ASTN2 NCF4 IRS2 CD72 COX6A1 AAK1 UQCR10 SULF2 CCPG1 EID3 CCNB1 DDB2 ELL3 MRPS22 RPL22 H4C2 CKAP2L RPL19 H4C4 ATP5MJ NUSAP1 NACA CYP1B1 CKS2 MAP2K6 H2AC20 H2AC16 BCL2A1 H3-3B PGAM1 H2BC12 H2AC21 H2BC18 RASSF6 RPL23A H2BC5 PTMA RPL14 TREX1 IDH3A LTA H2BC15 C1QBP H2BC3 LCP1 DNAH7 CDKN2B BIRC5 CACNA1A DCK HDAC5 TCL1A EGR3 RPL8 CCNB2 EXOC6B H2AC8 RPL39 PDE4B FBXL20 H4C3 POLE3 LMO2 LY6E SMN1 PSMA4 RAC2 TUBA1B IGLL5 KIAA0040 SMS VAV3 SBF2 CCDC88B RAPGEF5 SYTL1 MIF SNRPD1 H2AC14 MYL12A GOLGA8A TNRC6C RBM7 PNPLA7 C4orf46 H2AC11 RANBP1 NAB2 TANGO6 LYSMD2 LRRC32 SERPINA9 DUSP2 KIF2C H2AC17 SEMA4A H2BC13 STARD9 PRDM8 H3C8 SNX29 TMSB4X CBR1 NFKBIE
